Paper: PMC8814100
Gene lists read by software from the paper's tables and supplementary files (Rummagene). Names were converted to human gene symbols, whatever the organism studied; row order is not kept.

Column: Table_1.docx-0-Related_gene
Caption: of the immune genes that were significantly associated with TK1 expression is shown in **Supplementary Table 1**  Click here for additional data file
Genes (13): BTLA, CD40, CD40LG, CD48, CD96, CXCL12, CXCR4, ENTPD1, HHLA2, ICOSLG, IL6, KDR, LAG3

Column: Table_1.docx-0-Related_gene_1
Caption: of the immune genes that were significantly associated with TK1 expression is shown in **Supplementary Table 1**  Click here for additional data file
Genes (12): IL6R, MICB, NT5E, STING1, TNFRSF18, TNFRSF4, TNFRSF9, TNFSF13, TNFSF13B, TNFSF14, TNFSF15, TNFSF9
